Source: Rummagene, which extracts columns of genes from supplementary tables. Genes are given as human symbols even where the study used another organism, and not in the table's order.

Genes (1945): FAM32A MAD2L1 KIDINS220 DNAJB4 PSMB5 YWHAZ DARS1 WAC ACTR1A COA8 ARLN NLE1 EIF4E HMOX2 RBBP4 KIAA0319L RECQL MSH2 UCHL5 ATP6V0A1 PPP1CB DCAF13 NAMPT MDH2 SLC25A39 ODC1 EIF3I RPL7A TXNIP ANP32B CD47 EEF1B2 NGDN PUF60 RPL10 CTSL PSMB3 GSTP1 TFB2M HNRNPR STK38 SLC39A3 GRIPAP1 HNRNPM CT55 TMEM126B RPL29 SLC16A1 RNF34 RIT1 POLDIP3 INO80C APTX NUDT4B ADAM17 MFGE8 ANXA1 NUDC CEP44 GALNT2 ELP5 NT5C3B MVK PPP2R1A TCTN3 ZNF143 NDUFA7 RWDD1 TBCD SNRNP40 AUP1 FH LAPTM4A USP33 IARS1 PRPS2 RNF114 STARD8 LSG1 DDX47 DMAC1 AGK AUNIP BBLN TMEM109 SF3B4 MRPL27 PCNA PRR13 NEU1 AHI1 ACSL3 COG2 TAGLN2 ARPC1B AHSA1 BRD8 PDAP1 MRPL37 SQSTM1 ABCC4 DDX39A VMP1 MTHFR AGPAT2 NAP1L1 MRPL39 COPS5 PSAT1 MYBL2 RAD1 PSMC4 MBD4 MED15 AIG1 RPUSD3 POP7 ARHGAP1 POLR2D SBNO1 SELENOW EIF4E2 FDFT1 OSGEP PSMA4 UBAP2L PBK VIPAS39 PSAP HDDC2 KLHDC3 PTTG1 RHOC POP5 NUDCD3 TAF9 HSPD1 NUP37 PANK3 INTS14 BET1 DNAJA3 CTDSP2 SRM SLC29A1 PRMT7 ADK GNAI3 OGFOD1 CENPQ CUTC STXBP2 MRS2 ATP5F1C UFM1 ZW10 HPCAL1 SERPINH1 MYCBP NUP155 ZNF692 PGM3 ABHD3 PLIN2 GLRX5 ABHD2 OR51B4 ZMAT2 WSB2 CAT SQLE BNIP2 FADS1 TIMM13 MIEN1 AURKAIP1 DBNL COPS6 S100A6 NAA10 NDUFS5 ECSIT GRHPR RLIG1 PQBP1 PRPF19 M6PR RANBP1 BZW2 INTS10 PDCD6 IDS ARID3B ACBD6 HSPA13 WDR77 TMED4 UTP4 FKBP5 CD3D COMT GSTZ1 TIMM17B RRP1B SDHAF3 KPNA6 AARS1 CCT4 SLC25A36 SORD ERH ECHS1 PRPF8 MTX2 PLSCR1 MFF ALDOC PDLIM7 PHGDH H2BC21 MRPL43 SH3BGR AHCY PNPLA8 CTCFL TKT HOXB9 GRPEL1 OAT PEBP1 RNGTT EIPR1 TSPAN13 DTYMK CENPW DDX1 ZNF638 BUB3 USP3 CCDC86 HEATR1 CCT5 COX6C SLC43A1 ACADVL DDX21 LAS1L DOLPP1 LRRFIP2 NUP42 BNIP3L MOB1B NUP85 POMP DHCR7 CTNNBL1 CNPY2 NDRG2 SDHC FEN1 PJA2 EXO1 SEC24A PTP4A1 PYM1 SNX11 UFC1 TBL1XR1 MCCC1 CHORDC1 SERTAD1 PTPN7 CCDC12 AK2 EAPP R3HDM1 LRRC8D TSN FASN THYN1 EHD2 C19orf25 LPIN1 ATP5MF YIPF5 ANO6 ATP6V1G1 NOP10 PIK3CG TMSB10 KRTCAP2 RFC2 BLVRA SLC25A11 MECR SUB1 GFPT1 LRR1 TUT1 SNRPD2 SLC39A1 HELZ RNF10 UQCC2 FANCA LGALS8 DMTF1 CD55 SYF2 TOMM22 WDFY1 KIFAP3 VARS1 POLD2 DCTPP1 DCP2 HNRNPA2B1 GAGE1 RASSF7 AGO1 KLF6 MRPS33 KRT8 TMEM14C UBC TBK1 HK2 TBCE MICB TSEN54 BRD3 CFAP298 ANKRD17 SEC31A NSRP1 INTS5 TRAF7 TPP1 ELK1 IMP4 ERG28 NAA15 VPS16 CPSF3 RBM3 ETFA TJP1 STX16 LY6E MRPL12 RLF SF3A3 AIFM1 EIF4A3 APOOL IPO4 LSM2 RDH13 RNPEP RPL27 CCAR2 PDLIM5 HACD3 TIMCC GPX4 CHID1 ITGB1 SNAP23 LIG1 CASP9 ORC5 SOD2 XRCC2 R3HDM4 MCM3 HBA2 PIP4K2C FOXRED1 OLA1 TMED3 ARHGEF7 CNN2 DCAF8 DPH6 IMPDH1 MAX LAPTM5 SMIM15 CBFB TRAF2 PCM1 BCOR HAUS5 MSH6 UBL4A CA1 IFRD2 FAF2 N4BP2L2 TIMM50 EXOC6 GRSF1 NNMT PDRG1 MLF1 ABCB7 SREK1 OSTF1 AHNAK CETN2 TMEM41B FKBP8 SLC25A5 STRAP METTL5 YDJC STK40 MPST SVIP SGTA ALG8 CEP76 TPM4 LRCH3 CTSA QPRT H3C2 HSD17B4 UFD1 EIF1 ADSL GTF2A2 HS2ST1 AAR2 SYNGR2 CCDC82 TATDN3 FARSB CCDC124 UTP6 PSMC3 NDUFS8 GP6 EIF3G PSMD8 HMGB1 GNL3 DDX41 ABL1 FECH PSMC6 PARP1 PRMT1 TMBIM6 AGA TRIM4 BLMH CHEK1 TGDS DPP7 TRAM1 GTF3A TUSC3 POLR2C DNAJB9 TANK TBL3 STIL FBXO42 PRMT6 LYAR ACSS2 MRPS21 RCC2 ATP5F1A NDUFAF4 QRICH1 UTP18 CLPP PLAA VAMP8 XRCC4 RARS1 FURIN EXOSC9 CFAP161 MIER1 SLC48A1 MRPL11 DAP3 TIMP1 WDR83OS RAB5C KIAA1586 HILPDA SKIC8 STAT5A COX4I1 CLIC1 ATP6V0B SCPEP1 SLC5A6 PHB2 TMSB4X ALDH1A2 UQCR11 CHCHD1 TMEM63B WDR74 ATP5F1B NUP93 AZIN1 EPCAM ICAM2 PTP4A3 KEL DHPS IFT20 ALDOA PKM LMAN2 TMEM14B ATP5IF1 CYBA PPIL1 FXR1 MRPS14 TUG1 MRPS35 USP10 BNIP3 GTSF1 UBE2F GTF3C2 MTOR RTL10 NASP SOSTDC1 SRPRB AATF PDCD2 C11orf24 OSBPL2 PIM2 MCCC2 PDHA1 MICOS13 KDELR3 YIPF4 DDIT3 ACTN4 HMMR CCT7 CERS5 SNX17 CCNL1 HSPE1 ZNF451 TYK2 EPS15 AP2B1 NUDT9 XRCC5 SNRPB AQR ATP5MJ ACTG1 ERAL1 NELFCD WDR43 SLC25A19 TNFSF9 SCD SRSF7 NDUFA3 TARBP2 MSMO1 HSD17B11 TMOD3 DDX46 PRPF40A DFFA TMEM263 ANKHD1 LRRC59 PNO1 HAGH RWDD2B ABCE1 GPN1 LIMA1 LAP3 UNK CFAP20 RITA1 H3-3B MAP4 MCRS1 C15orf40 NRIP3 SF3B2 UBR2 RBM28 TM9SF2 GTPBP2 ZC3H11A CDC45 PGK1 PRDX1 HMGN3 TXLNA USP39 APIP NGRN PTK2B GADD45A FBL DYNC2I1 LCP2 SCAMP3 SUCLG1 PAICS PYCR1 LDLR HSPA14 IKBKG CFAP36 AURKB MAP1LC3B MCM2 SSX2IP CIAO2A ICMT UCK2 ADRM1 FLCN CCT3 ANXA2 SMYD2 PMAIP1 MAN1B1 TMEM126A HSPA9 PXN EIF2B3 MCM6 FTH1 PYCR2 IFITM3 MAGOHB TUBB6 PUS7 LSM5 RAB4B BOLA3 WDR4 ZC3H15 LMBRD1 SLC2A3 CALU CTNNA1 EPM2AIP1 RTN4 HSD17B10 RTRAF APEX1 DCAF1 IDH3B NOL8 SERPINB9 AIDA MRPS30 LSS ST6GALNAC4 DYNLT3 LRIF1 TMEM273 KRIT1 COPS3 MCM7 POLR3E UGDH TUFM PREPL COPA USP8 B4GALT3 IFNAR1 BRIX1 FASTKD4 SCAP TSLIG3A CTBS KATNB1 GYPC RAB8B DLAT KIF2A CTNND1 STOML2 PPM1F CCT6A CNOT4 NCOA4 KLHL12 IFITM1 GOLGA2 ZNF706 PPID CIRSR NELFA UBR7 KLHDC10 UBXN11 FIRRM ATP6V1D MAP1A GOLM2 NPC1 MRPS24 RSF1 PRTFDC1 SIRAL1 NQO2 PAPOLA LGALS1 ATP5MC1 BAIAP2 RNASEH2C YOD1 SHISA5 OXA1L CMC4 CCNI MYD88 APMAP DDX6 HNRNPDL LARP4B PLRG1 FAM174C PCLAF POFUT4 MRPS34 MLXIP PRKCB METTL26 KIF18A NAE1 CKAP2L MRPL13 ANAPC15 IQGAP1 SMS SURF6 RASSF1 MPG NDFIP1 FXYD5 NDUFS7 PTDSS1 MRPS11 SLU7 CLDND1 DLK1 TMEM9 GCAT GPS1 PCCB MND1 MRPL4 TLE5 TSG101 H2AZ1 GMPS HSP90AA1 UBE2G2 TPI1 PEMT SERTAD3 ATP6V0E1 MRPL16 LNPK NEIL3 DIAPH3 POLR2F ZNF280B BCAP29 SLC38A2 BHLHE40 MPP1 CPSF6 ACAP2 RNF181 GNL2 TSLIG1 BUB1 IL2RG ALAS2 VMA12 TIMELESS RPS15A H2AZ2 SDHB GABRE ECM1 HSP90B1 MAGEB2 FASTKD3 MESD H2AC25 H2AC8 ZNF593 KLF10 ARL6IP4 ZWILCH APRT PLOD1 C9orf78 MRPL46 LAMTOR2 DUS3L CLIC4 GBE1 ELF1 TUBGCP4 NT5DC3 RAN ANAPC13 MRFAP1L1 PDXDC1 ATXN7L3B EFTUD2 TFRC MUS81 ZNF106 C14orf119 TXNRD1 RALB LTV1 DUT VDAC1 RAP2B PWP1 PGAM1 MRPL50 TRUB2 BLVRB SEC22B RANBP9 SEC14L1 UQCRC1 SPC25 CD69 VPS37A COASY RAE1 TMEM59 TIMM8A XTBD1 MAPK8 CD59 HBZ H1-4 DNM1L USP14 MT2A MDK PPP2R1B ARRDC3 ORC3 PSME2 CENPE PPIE SERINC1 MYH9 SLC31A1 IMMP1L CCT8 ATP5ME HMGN2 PGM2 GOT2 HSD3B7 DDIT4 MDM4 ZWINT ABT1 MOCS2 RO60 BID ASCC1 WASF2 ZNF581 ZMYND8 UQCRFS1 CSE1L NDUFC2 TCAF1 ATP5F1D POLR1E COMMD10 MRPS31 NFATC3 NDUFS6 H2BC11 DYNC1LI1 PLEKHJ1 TOR1B SNRPF ZDHHC5 ISOC2 RAD51C TIMMDC1 MRPS15 UBE3A MRPS25 MRPL22 FUCA2 RAB3GAP1 PPIP5K2 ARFIP2 CD46 GART ALDH2 NRM UTP3 AP3M1 PDXK SKA3 NDUFV1 GTF2H1 TAPBP WDR36 LSM3 SLC35F6 NEK6 G3BP1 MRPS7 PNKD CKLF TBC1D23 CPPED1 NARF NPEPPS SMIM7 IFITM2 P4HA2 RPUSD4 TPD52L1 IPO5 NRBF2 POLR2H TOMM20 METTL13 LARP1B MRPS26 PNP MAGEA12 RAC2 F11R HBA1 PFN1 RAB13 CDCA4 SIVA1 PSMG1 SLC39A4 AEN DEGS1 NDUFA9 PPIL4 RNASEH2A ARL2 ARL5A EIF2D CCNC RPS26 ZNHIT3 SHMT1 RPL39L TSPAN14 ZYX SRPK1 NIP7 RPP40 DRG2 TSC22D1 TMEM214 TMEM179B MED20 UBA2 UNC45A FAM20B BZW1 ZNF22 BROX POLR3H BAZ2A PHF19 RFC5 HMGCS1 TM9SF1 MAP1B PEX13 SELENOI PACSIN2 GSTO1 COPE NABP1 CLPTM1L MPI LASP1 KARS1 GLMN MTG1 SF3B6 PITRM1 BEX4 PIGV RPA1 PLEKHB2 RAB7A PRSS21 GMNN PFKP PSMC5 TMEM33 LDHA PDCD4 OSBPL8 MBNL2 RIOK3 TALDO1 CMBL NUP107 SUMO2 CYP51A1 PA2G4 NOSTRIN TM2D3 EIF4EBP1 CARD19 CYB561A3 POC1A KLHDC2 SH3BGRL3 TRAPPC3 KGD4 SCAF11 UTP11 DYNC1LI2 PPP1R12A RPF2 TMEM209 ALKBH4 ABHD4 ESPL1 TRAPPC4 VTI1B ANKRD10 PPHLN1 ATOX1 AIMP2 AAMP HIGD1A TFAM NOB1 EXOC3 RCSD1 MDH1 NFYB CREG1 DDX18 RAD51 MRPL14 NRSN2 ASF1B HYCC1 MRPS16 PTPA STON2 UNC13D CLTB SACK1A S100PBP ILF2 ADD2 RFK VCL BCCIP GGA3 NUBP2 RABGEF1 MTNAP1 TRIP6 ECPAS GLRX2 AQP3 PSMG4 COA4 SNRPC SSBP1 SMARCA4 SUCLG2 REEP4 SLC35B3 TRAPPC2 PPP2R2A SC5D PTGES3 ODR4 CAAP1 POLR2G TMX2 ZUP1 NECAP2 CLTC MED24 SRSF9 MRPS18B RSU1 PSMG2 MSRB1 USB1 EGLN2 BET1L MRPL48 PPAT PSMD11 MRRF NMT1 RSL24D1 FARSA C8orf33 VIM FAM162A NET1 NOL4L YTHDF3 IMP3 APEH TRAP1 H3C4 ATF7IP NDFIP2 ANXA5 RRM2 BST2 PIGP PRDX2 POLR1A OSER1 C6orf62 DNAJC11 DHRS3 MRPL54 RHBDD2 TCOF1 EIF6 TUBB2A ANAPC5 DNPEP POLR2M UBAP1 FNBP4 MKNK2 FSAF1 GOLPH3L NUTF2 NUP62 MRPL55 DRG1 SPNS1 RUSC1 CAVIN1 SMAP2 SRSF3 SLIRP NOAZFP NDUFA11 MAGEA6 MRPS10 ASNS UBIAD1 NOP53 RNH1 MRPL21 C17orf58 VMA21 PLA2G12A PKMYT1 GLUL EMC1 MRPL18 NUDT21 ST7 MRPS2 SFXN4 THAP1 PPP2R3C ARF4 RFWD3 RUVBL2 PLK1 WDR45 C1QBP TMEM134 NOP16 AP1B1 UBXN4 TSEN15 TIMM22 ATP2B1 BRD2 RBM8A HAUS1 ACAT2 FAM13B IST1 PAIP2 INTS11 PIGU ADD1 TADA1 TGM2 COQ4 TM7SF2 MTRR SOD1 NOLC1 ENOSF1 PCYOX1 SH3GLB1 AK4 NDUFAF3 NNT TOMM5 TMED9 ARPC1A NELFE TNPO2 AIP DNAJA1 GSN SDF2L1 NDUFAF2 RPL36 UQCRH PRMT5 MYL12A PPP3R1 PCBD1 AP1G1 MRE11 ATG4A TMX1 TRMT10C ATP5PD NDUFS2 MCL1 ISCA2 AGTRAP TFIP11 CALR COQ8B SART3 ABCF3 SRSF4 RPL8 EMC7 MRM3 EEF1E1 DDX27 MTIF2 NOL11 CLCN3 MBOAT7 PSMD6 JADE1 PRDX4 PCBP1 CLK1 PLD3 LIMS1 SERBP1 PFKFB4 EMC6 FTSJ1 ERLEC1 LAMTOR1 WASHC3 TPD52L2 ARPC2 PAM16 COX8A TFPI TES ASPM ACAD8 NDC1 NUDT5 ISOC1 GTPBP1 HBP1 KRT18 STYXL1 RPL36A VIRMA HSP90AB1 MYL4 CHMP5 NUDT1 SARAF TMEM98 LYSMD3 RNF168 ABCF1 KRT19 LTA4H SF3B3 GLOD4 GNPDA1 UBE2N MRPS28 MASTL CNIH1 WDR18 TTC3 MTHFD1 APOC1 TMEM205 RNF130 NKTR PPP5C COPS4 SLC25A32 GGH RFC4 AKIRIN1 H4C8 GCSH RSL1D1 SLC25A37 TTI1 SPCS2 CHP1 UQCC6 ISG20L2 TNFRSF10B NOP2 EIF3M TOMM6 VAMP4 GPI PIGT LYPLA2 NOC2L CEP57 GYG1 PPA1 VPS25 GINS2 NBAS GOLT1B CDCP1 SLC35A4 HERC4 EZR CREB3 IPO11 IDH3G PPP1R10 FKBP4 SUPT16H ORC1 RNF6 WDR1 NME1 EEF1D NIPBL RNF26 POLE TIMM9 DHRS7 SLC40A1 UBE2T POLD4 AKIRIN2 ITCH PDZD11 ATP5MC2 ABITRAM PPIF SSB ZMPSTE24 GALM JMJD8 TPGS2 STIP1 NFRKB ZNF426 MYL6B PDE4DIP TRAPPC6A POLR3G PSMA5 ASH2L TIMM17A TRMT11 DPCD HINT1 HNRNPC SEC13 ATF4 SSNA1 POLA2 SNRPE CD164 TRMT1 PTPRR ACTR6 YPEL5 ALG3 AARSD1 ACAT1 COA1 GEMIN6 TIMM44 EEF2 GRWD1 DPP3 CDC42BPA NUP160 ARPC5 YARS1 MPHOSPH6 SERPINB1 LDAH SNU13 CAVIN2 NUP50 DNAJA2 MRPS6 PRADC1 HAX1 CREB3L2 PSMC1 KMT2E TCP1 CCNL2 PPME1 IGF2BP1 TMEM161A EMC4 GSS RIOK1 ORC4 FAAP20 TLN1 TSPO CUL1 NEMP1 CDC42 MGST1 TIMM23 MTO1 PARK7 CCHCR1 CRLF3 VPS33A PRRC1 NUP35 NIBAN1 UBA6 STMN1 PUDP TUBB SF3B5 FHL2 GDF15 KIF22 SLC26A6 C19orf53 ENO1 SNRNP25 SLC25A25 MRPL28 SESN2 NFE2L2 NAXE ASPH UBXN10 CD52 DHCR24 MPZL1 MRPL20 POLR2L SLC20A1 GOLGA5 DIAPH1 S100A13 TMOD1 CUL4B CCND2 B3GAT3 DNAJC8 TMEM135 MRPL36 CCT2 COMMD4 HBE1 TIMM8B ATP5PB SS18L2 ELAC2 HBG2 PPM1G LIN28B NSMCE1 CACYBP CFLAR ZNF672 DCK ANKRA2 NCLN HSBP1 SYNCRIP FLNA ACY1 DNAJC19 ARV1 CHLSN CHCHD7 PLOD3 NAT10 PIGS GPATCH8 DOK3 AAAS THAP7 RAPGEF6 ABHD5 COQ8A RBMX NIFK DDX56 MRPS9 MAEA NHP2 CSTF2 PRDX3 SKAP2 SERPINB6 SET LONP1 RRM1 SLC66A1 H1-2 RNFT1 NEDD8 MRM2 COMMD3-BMI1 POLR2J CCDC167 PTMA DDX23 COA7 SIGMAR1 MPLKIP DHX30 HSPA8 BAG6 CD33 MLLT11 ADH5 LARP1 NBR1 ATG101 NUP214 AMFR NDUFB10 MRPL34 MCM4 RRP8 MRPS5 BYSL SREBF2 YARS2 MAGOH CTPS1 PHF3 RMND1 DCXR BUD23 HYPK RAP1GAP SURF4 WBP2 ACTL6A STRN3 PSME3 RNF138 HNRNPA3 TRPV2 CRKL CD58 FAU MALSU1 ERMAP PDCD6IP RAB5A EIF1AX FBXO4 EIF2B4 TMEM147 STK26 BRMS1 MRPS23 HERPUD1 COA3 MED16 RPL7L1 PROS1 PAF1 CBS DNAJC2 KDM5C MTCH2 SIGIRR PAK1IP1 DLD NOP56 RPS16 EIF4A1 MOB4 FBXL13 POC5 XPO5 ATG13 CHMP3 SLC25A17 HDAC1 PRKDC EBNA1BP2 ASNSD1 PREP CHD4 UCP2 BACH1 MAGEA3 DGCR8 RHEB NCKAP1L GLRX3 RAB31 RDH11 PAFAH1B3 TRIB3 CIB1 EIF4A2 SYVN1 CALM3 METTL3 GAR1 PHACTR4 GHITM COX5A MLX P4HA1 HMGN1 PLEKHF2 SMYD3 ITPA SAE1 PDCL3 MED8 ZFP36L1 SELENOT RPN2 GMPR GGCT CNOT7 TMEM116 TNFAIP8 NDUFS3 ARMC8 HCCS SEC63 SETD5 OPA1 TAF11 H2BC5 ENOX2 TWSG1 FUNDC2 CUTA EXOC5 PDLIM4 LAMTOR3 PHLDA2 CDK5 ATP5MC3 ATG3 PRPF6 NFYA CDK4 REXO2 MIEF1 FDPS DNAJC9 TIMM21 SLC37A4 COG5 MRPS27 TOX4 ZFAND6 RANBP3 ME1 SLC18B1 TRIM24 SMAP1 IDI1 ARG2 ATP1B3 TPT1 RHOH TOE1 POLR2E EXOSC3 RRAGA TSFM LMAN1 BCKDHA ZFP69B GSR ADD3 LRRFIP1 TRMT61B NAPRT MUTYH RAB11B HBG1 SGO2 NUCLEOLIN NTHL1 VCF2 IRAK1 PHB1 LDHB EIF2S1 CRYZ REEP5 ITGA5 EIF4B GNPAT MRPL9 LMAN2L ATP6V1F YJU2B ZC3HAV1 SHC1 GTPBP4 HNRNPH3 VEZF1 TUBB4B HMBS IARS2 CDC27 EGR1 HP1BP3 SLC2A1 BSDC1 HJURP SLC9D1 AMD1 EXOSC4 UFSP2 CDC20 NDUFAB1 SNRPD1 ILRUN U2SURP MAPK1 ARHGDIB ERCC1 MYC NUP133 RAD23A NDUFA12 GMPPA CAB39 RB1CC1 ILF3 TYMS NPM1 POLR3K PSMA2 KMT5A KLHDC4 RNASEK HGS KCNH2 ATP5PO ARFGAP3 LMNA HNRNPF TDRKH GCN1 GPN3 CCNB1 PSMA7 IER3 CTH INSIG2 CRBN LEPROTL1 NMU CHIC2 MRPL32 LMBR1L PSMB2 POLD1 FHL3 KEAP1 SDCBP JMJD4 ABCF2 RAB1A QSOX1 MMUT ACLY NUMB POC1B NAP1L4 MVD RUVBL1 UXT DKC1 SEH1L MORC3 RPS27 HMGCR PRKAB1 CCDC174 P4HB TSPAN3 CCNA2 NUP58 LBR CAPN2 SNX10 RALA SNX5 GOLGA4 TXNDC12 FTL GSTK1 ILKAP NDUFV3 NDUFS1 HNRNPH1 RPS6KB2 ATIC WDR12 DCTN5 STARD4 CEBPZ E2F4 RPF1 JMJD1C H2AC6 TMEM11 SLC38A5 MANF TMEM208 COPB1 YES1 NRBP1 MPC1 ENOPH1 DUS2 ASTN2 ELOA TRMT112 AK1 MRTO4 CHCHD3 MRPL40 ARHGAP18 TOP1 IMPDH2 GFM1 MIS18A ANAPC7 MKLN1 EXTL2 MRPL44 ISCA1 FAH GAPDH CEBPG TM4SF19 GPATCH4 MFN2 CBFA2T3 SEC61G RPL39 PYCARD RPL18 CUEDC2 INSIG1 CAP1 CD53 FLAD1 NME2 ST3GAL2 CLNS1A NDUFA8 MTERF2 HMBOX1 DHX40 HSPA5 IMMP2L HDAC2 SAP18 PPP1R15A RNPS1 EGFL7 MRPL19 RPS8 NSUN4 POLE3 EXT2 PUM3 PTRH2 SNRPA1 SAT1 TSR1 RAI14 FIP1L1 SERPINF1 RHOG USP47 CDC123
Column: 12672_2022_524_MOESM7_ESM.xlsx-Top2000DEG-Unnamed_7
Caption: Additional file7 (XLSX 287 KB)

Paper: PMC9270554 (part 2 of 2)
